Paper: PMC11908169 (part 2 of 11)
Source: Rummagene, which extracts columns of genes from supplementary tables. Genes are given as human symbols even where the study used another organism, and not in the table's order.

Column: media-5.xlsx-LLH-HomininivMarm_MarmUP
Genes (218): KLHL4, ZACN, GMIP, NDUFV2, ZNF77, BRD2, IGSF1, TAB1, CCNQ, IGFLR1, POLQ, SIPA1L2, SLC45A1, MATK, ADAMTSL3, NLRP3, PIWIL2, KCNC2, MARCHF11, STAT6, SNAI2, PPP1R11, TUT7, CNKSR3, LYAR, FES, C22orf23, LRRC9, PKMYT1, LOXL3, TREM2, CACNA1F, SLC45A3, NCAPG, ATP6V1B1, MICAL1, FIRRM, ZNF516, CACNG3, LOXL2, ITGA7, CCDC18, MST1R, ATG4D, ASXL3, CHST9, HACL1, UTP20, ZC3H3, CAVIN3, PPIB, SLC5A2, HSPA5, CYP1B1, CDC6, ADAMTS17, TICRR, ACADS, SLC3A1, MX2, HYAL3, GRID2IP, WNT5B, HEATR5A, TF, SCARF2, SLFN5, GASK1A, PLEKHA7, LTBP4, LINGO1, CFAP157, MRPL4, TENM3, TXNRD3, ITGAX, FCSK, JPH1, PRRT4, NR2C2AP, GCLC, NME7, ADA, NHSL3, SMC6, JAKMIP1, ANAPC2, FBXW9, NTSR2, CEP20, TUBD1, PHLDB3, CCDC167, DNAH9, ENOX2, IL10RA, KLHL13, VWDE, PLCE1, RB1, UAP1L1, NT5E, WNK4, SLIT2, CEP131, FMN1, PLBD1, CD109, IGFBP2, SORCS1, SDK2, TFIP11, HAS3, AKNA, MET, RCBTB2, FAM161A, NKPD1, DISC1, AVPR2, ENPP2, CPT1B, MAPK6, PCDH8, RSKR, CACNA1I, NEXN, SLC4A2, SOWAHB, PLA2G4A, RNASEH2A, SVIL, GAS2L3, SAC3D1, PDIA6, ALDH4A1, FHOD3, METTL6, ASIC4, C10orf90, ALPL, SPMIP6, IRF3, GLB1L, MKX, ARSA, TBCD, RADX, RSPO2, KCNT2, DYNC2I2, APLF, LMO7, FA2H, VXN, KANK4, TTLL9, SLC39A12, ABCC3, NOB1, MERTK, HDAC10, ABCC9, PIR, RAB11FIP1, ART3, SLC47A2, DIAPH2, SLCO4A1, SYDE2, DNTTIP1, ETNK2, LAMB3, DOC2A, MVP, ACAA2, GPR155, TCTN1, MIPOL1, FOLH1, RSPH4A, NID1, FGD5, KRT10, PTRH1, ATP11A, PRG4, IGFBP6, SIMC1, ZNF227, MTMR10, GRIK1, DZANK1, QSOX2, NTMT1, KIF26B, PTPRO, CA14, CCN1, PLCD4, RTN4IP1, GALNT6, URB2, COQ2, MINDY4, IDUA, SHANK3, TMEM229A, NTNG2, USH1C, LRRC53, CORO1A, MYBPC3, ECE1, VMO1, SLC35A2, EFS, KANK3

Column: media-5.xlsx-LLH-ApesvAll_ApesUp
Genes (289): BCL10, TUBE1, TAGAP, RGS11, SLC32A1, ZNF449, VMO1, LSAMP, CDH7, TXNDC15, PPM1H, MAN1A2, FRMPD1, IRF2BP2, SDCBP, PPP2R2A, CD55, ZC3HC1, AZIN2, COL22A1, MGAT4C, PELI3, CBX6, TMEM161B, VXN, HEBP2, L3MBTL3, GIPC1, VLDLR, EEF1A2, KNSTRN, PRIMPOL, METTL24, USP7, LINS1, FTO, PANK2, ORC3, ABCC5, ZNF646, STK38L, MSS51, DCXR, IBA57, IQGAP2, SPHKAP, NPAT, TRAIP, GSE1, APTX, LETM2, PDGFA, PAG1, NRCAM, PPP2R1A, EIF5A2, LETM1, SNX17, CAST, INHBA, SLC25A23, TCEANC, PCED1A, RILPL1, ARRDC4, CMSS1, COL10A1, DGUOK, LRRC23, MRPL32, DLG4, L1CAM, PHYHIP, SH3D19, CENPM, SH3YL1, SDF4, DHX35, MX2, PRKAB1, ADAMTS9, BRI3BP, PALS1, MFSD6, ISCA2, RPS6KB2, ABCD3, TRADD, ACYP2, USH2A, CEP152, KSR1, ZNF226, NAALADL2, KLF15, COG7, MRPS5, MLLT1, PRPF40A, CALR, GPATCH2, SLC1A2, CHM, MTA3, SLC25A34, IFNLR1, GLE1, PPP2R5D, PELO, MRPL21, MRPS31, KATNA1, PROCR, SLC24A1, PRPF39, ZNFX1, SLC66A1, ALKAL2, SETD7, AFG3L2, DENND2C, SOD1, MPPE1, SLC16A14, HS6ST2, TSEN54, GAS2L1, RRAGD, GRIK1, CNOT8, ELP6, TP73, TOPORS, CPT1C, POU2F2, PCGF5, HACD4, CCDC82, NT5DC1, WRAP53, NBN, SCAMP5, ALDH1L1, PYGB, ARAP1, STRBP, GABRB3, GEMIN5, LARP1, EIF3J, CYP1B1, TTLL5, PLEKHA3, DDX46, MAPK14, STK16, KCNIP3, MGAT4A, EXOC7, SAP30, KCNT2, RAI14, PPARD, DCLK2, LCMT1, RCAN2, MBP, ZBED8, DCAF17, DRC3, FCHSD1, CRTC3, CDH10, VCPKMT, ADCYAP1, CCM2L, MEX3A, C8orf82, POLB, COPB1, UST, KCND2, CNTLN, TF, MCM9, KLHL11, TSHZ1, TTLL11, PRDM1, USP9X, LDAF1, METTL18, OSTF1, DUSP10, SLC30A4, LSM6, HDAC3, OCRL, SEMA3G, SYNE3, FKRP, TAF8, RPAP1, CASP8, TMEM65, PTK2, NME9, MRTFA, SGTB, SPIDR, HPCAL4, UGP2, TOGARAM1, RAB3IL1, NLGN3, KPNA5, NUDT16, LMBR1, PSMD10, KLHL29, CGNL1, SFMBT1, CEP63, OGFOD1, ATP6V0A2, COG3, RNF150, FREM1, PHF12, LONRF2, HOMER2, GPR146, GTPBP1, BEND6, CREB5, GATA2, PLEKHJ1, LAMB2, ADGRV1, KLB, NFRKB, TTC9C, HP1BP3, DGKA, CKAP5, ANKRD33B, NR1D2, PEX13, SLC9A9, ING2, RAPGEF5, LNPEP, TTC3, POMGNT2, FBXW8, IFIT5, RYR3, ATP13A2, TMEFF2, RBMS3, BICRAL, ACOT11, HDGFL3, GLDC, NFATC2IP, SHANK1, NR4A2, MATCAP2, CADM1, BTBD8, CPNE5, CEP95, CRIP2, PPP3CA, FAM135A, RNF157, PACRGL, URB1, DVL1, PCSK5, MTMR11, RAB3C, PSD, AKAP10, GLB1L, NTN4, CCDC6, ADSS1, PLPPR4

Column: media-5.xlsx-LLH-ApesvAll_AllUp
Genes (180): ALK, LRP4, ZNF418, NR6A1, CHPT1, ZDHHC3, SREK1, FBXO34, ZDHHC24, KIF20B, QARS1, PBX1, RETREG3, PLAA, KLHL13, GATD1, STAR, CDH18, SPAG7, XPOT, KLHL35, LAMC3, SNAPC2, DTNBP1, TGS1, DGKI, STPG4, DRC4, IKZF1, ADNP, VRK2, TAOK2, OTULIN, CREM, RPS28, ZNF397, AURKA, TMEM150A, SEC16A, MICAL3, POLR3D, TMEM134, STT3B, CREBRF, DSG2, DCAF5, TRAK1, PLEKHG4B, MTFR1L, PRKDC, TOMM70, BMPR2, GLG1, SLC39A6, ABCB8, KPTN, GLS, LARP1B, ARSG, ADAMTS8, SLC13A4, SSR2, DNAH2, TMCC2, TBCCD1, GSDME, SAMD8, GPT, ABLIM2, FBXL16, SEC61G, MAOB, PROM1, FAM131A, GPR17, SHISA6, CYBA, UCKL1, PCDH7, STAG2, INSR, CATSPERE, SLIT3, EIF3D, MIEF1, PCNX2, ELP2, GLB1, KIAA1191, GRHPR, PIK3CA, ZC3H7A, CLASRP, PSMD7, EYA2, SAMD4B, FILIP1, ZNF283, HSPA4, PIP4P2, GCN1, GRIN2B, TRIM28, PDXK, SH3PXD2A, SPOP, FBH1, ARHGAP29, ACSL1, PSMG4, ADAMTS5, C1orf56, SEMA3F, PUM1, NAE1, VPS13C, FN1, FRAS1, TMEM165, EFCAB5, USPL1, ROBO1, NRAS, AKAP13, CCDC120, PSMB2, DMXL1, ZNF484, ASPSCR1, TMEM196, ADGRA3, STRN3, SLC16A7, ZC3H3, FGD4, GPR180, CIAO2B, BMP6, FGD6, KIF6, ATRIP, TMEM62, ERBB3, LYRM7, FBXO9, FOXF2, EML6, WDR26, UBE2Q1, SPRY4, RUFY2, ZBTB44, UBIAD1, CYBC1, ANKLE1, DHX37, CC2D1B, PARP14, CCNB1IP1, CX3CR1, H2AC20, TRPS1, ZMYM5, CYP4V2, PSPC1, USP21, PICK1, IRS2, WNT4, FAM78A, ZMAT5, ETAA1, DAP3, SEC22C, RNF115, DCLK1, GLCE, WASF1, DOK3, SLC7A9

Column: media-5.xlsx-RLH-HvC_ChimpUP
Genes (100): SGSM3, ZNF410, TNRC6A, EAF2, ITPR3, UTP4, ENOX1, WDR81, TAGAP, PAGR1, CCDC92, EMC6, FKBP2, CCDC73, OGFOD2, TAF6, NOD1, BSCL2, LPCAT1, C16orf46, FBXO10, GLDC, GPR87, CRAMP1, FAM167A, IGDCC4, LRIG1, APBA1, PDE1B, KIAA0408, LHX1, EHHADH, RAD54B, CDH19, JAKMIP1, DDX47, TBC1D9B, ZFPL1, SRXN1, OTUD7A, TJP3, HDHD2, ZNF365, TXNDC5, TRMT9B, XAF1, CCBE1, HIRA, MYG1, ILK, FBLIM1, NUP160, ITGA8, MMP2, CD80, CRELD1, ZNF165, RAB24, CTNND1, FSD2, PRC1, MAD1L1, SLC4A5, EYS, SLC43A2, RASSF7, B2M, FAM3C, C7orf25, USP43, ABR, CHKB, HSD3B7, MRPS18A, RALGAPA1, ZNF23, DNAAF10, LRP11, LSM12, CCHCR1, TOP3B, NES, CASP6, RDH5, MTMR10, GARRE1, SPNS1, HINT2, GEMIN8, FADD, PTP4A1, APBA2, HMBOX1, LRRC8B, ACAD11, PRSS48, SYNC, CPT1B, TXNDC16, SLC39A1

Column: media-5.xlsx-RLH-HvC_HumanUP
Genes (241): CLYBL, HIF1AN, NSL1, PSD3, CREB5, HNRNPK, FOXK1, PLEKHA8, ZDHHC21, NFIA, PDK3, ARL3, HCN2, MDM4, CMYA5, NECAB1, ACACB, MAP3K2, CCDC57, KCTD10, RAB11FIP4, NACC2, RTN3, NR2C2, FUBP3, POU2F1, CLN6, FBXL13, NOXA1, ACVR2B, STX1B, GPR12, IGFBP4, THOC1, ST8SIA3, ILDR2, TTPAL, PTAR1, COBL, SLC35B4, FAXC, CHDH, NTRK3, GRIA1, RNF24, RAB9B, VPS26B, ZBTB41, CDK6, GREB1, MAP2K6, VSTM4, ABLIM1, JAKMIP3, PTPN14, CFAP92, CENPT, ZNF793, EPHA2, SLC2A13, SLC9B2, COL1A1, EHD1, PGPEP1, SLC26A8, SYNPO2, BEGAIN, RAP1GAP2, ACOT11, PPP2R5C, ERI3, SLC7A6OS, NEBL, MTX3, ZBTB34, IL17RD, SRRM4, STK17A, MGAT4A, FOXP2, AMH, CADM2, IL1RAPL1, GABRA2, LDLRAD4, PPM1L, MSI2, RBM15B, KSR2, KREMEN1, NIT2, GPC6, UVSSA, CBARP, BLOC1S6, ZMAT3, SERPING1, NDUFA10, CTBS, WIPF3, FJX1, KCNA2, HEMK1, HHIPL1, LDLR, CDYL2, CAMK1D, FUT9, VWA2, KCNA1, FSD1L, LRP2BP, NMNAT2, RRP15, OPA3, STUM, CHRM5, NUDT16, BCAS4, NR6A1, PGGT1B, NTM, SYTL1, RENBP, CYP20A1, TMEM120B, LRATD2, RPS11, RRH, SMG1, NME9, NFIB, DENND10, NTRK2, NXN, DDR2, GLRX, CAMK4, GRAMD1B, SLC48A1, ZNF483, FGF2, IRAG1, TPMT, BPNT2, IRGQ, HEMK2, SPG7, ARHGAP22, CDS2, PPM1A, KCNN3, SREK1IP1, PITPNA, PCDH9, RORA, PAG1, ACAP3, KCNG1, ANXA11, PPARA, AGO2, KCNJ6, PCSK7, NEURL1, THUMPD2, CDK14, PDE10A, ROBO3, SHISA6, EFEMP1, ANO7, CHST11, THSD4, ATP11C, DCLRE1C, SCAI, CCDC93, RNF150, ZNF664, KCNH7, AAK1, PRKCA, ZNF385D, HIPK2, PCSK6, SLC9A7, TMED8, HERC6, NKD1, POU2F2, EFHC1, CASC3, COL8A1, MYBPC1, TMEM18, LSM11, KLF12, HS6ST3, CBX5, GLOD4, TMEM138, ALDH1A2, ACER3, ZNF124, TRIM66, ZBTB37, COX11, HSD17B11, INO80E, MACROD2, MAPK8, SGCE, RRP7A, RBM38, DGKI, SLC5A5, CAPN2, ITGA11, BCAT1, CNOT7, TENT5A, SHISAL1, FMOD, EXD3, FUNDC1, CATSPERG, ZC2HC1C, CEP78, ACTR1A, LSAMP, FRA10AC1, ATG12, USP8, METTL8, SH3PXD2A, ZNF704, MCF2L, DUS1L, TRIM56, RGS17

Column: media-5.xlsx-RLH-HvS_SiamangUP
Genes (124): FKBP2, SLC22A4, CLN3, C16orf46, TUBB4A, PSMB10, ZNF410, CRELD1, SGSM3, GALNT12, SLC13A5, RAD54B, CHKB, ZNF550, LIN37, TMEM161A, CCDC92, TMEM204, LRP11, BSCL2, SH2B3, NUP160, ZDHHC1, SLC4A5, EMC6, IGDCC4, PLEKHG2, CTSB, TNNC2, ENOX1, ELL3, ADORA2B, BCL9, ACTA2, CTDP1, LRRC26, ZNF23, TTC4, CYB5D1, KCNQ1, LSM12, CHRNG, TNRC6A, SVEP1, CCDC73, APBA2, UTP4, MBD6, TOP3B, THTPA, GRIP2, OGFOD2, PDCD1LG2, SV2C, SLC24A5, SLC17A6, RASSF7, CTNND1, ADNP2, HINT2, RDH5, TCF20, ILK, ACAD11, EPHA10, TRAF5, ITGB7, FAM167A, CHD1L, CD80, ARHGAP23, ARHGEF37, WWC2, ARHGEF15, MAPK7, ARHGEF39, GGACT, DGAT2, SOCS7, FSD2, PCIF1, MAD1L1, AK1, GPR87, RAB24, NR1D1, CASP6, C7orf25, ADGRL2, FBXO10, HSD3B7, KIAA0408, BCAR1, TXNDC5, ATP13A4, MRPL38, SNAI2, NT5DC2, NEK10, B2M, MTMR3, RPIA, POLR1A, ERI1, ZFPL1, SNX15, SLC43A2, KCNJ8, EYS, DUSP15, DALRD3, PLK4, ABCA1, LRIG1, TICRR, DDX47, TTC39A, B3GAT2, APOBR, SPNS1, PRC1, CD68, ADAMTSL4, HIRA

Column: media-5.xlsx-RLH-HvS_HumanUP
Genes (507): ZNRF1, ABTB3, HS3ST4, CDKL5, ANXA11, COL9A2, UBE2E2, CBLL1, TEAD1, KIAA0930, ARHGAP22, MTMR12, CD163, ETFBKMT, MEIS3, WNT7A, ZDHHC24, TXNDC9, RNF130, FGF14, HECA, SETD9, FOS, HS3ST1, ILDR2, METTL8, TOR1AIP2, MICU2, QKI, MMACHC, BMP6, FKTN, LGI1, SHISA6, CELF4, LBX1, VSTM4, CAV2, OTULIN, KLHL26, MAMSTR, IQGAP2, LAMA1, RGS8, SCN1B, NKD1, TSGA10, LHFPL4, FITM2, DYM, STUM, EEIG1, CCDC50, GAP43, GALNT14, ST8SIA3, SLC38A5, CIROZ, STX18, DNAI4, MMP16, UQCC2, BOK, DNAJB4, NT5C3A, SEMA5B, MBOAT2, PLAGL1, MDH1B, PSD3, SLC1A2, SLIRP, ANKRD53, TRIM21, BRWD3, P4HA1, GSG1L, NUP210L, SORCS2, VWC2, GPATCH11, DRC3, RNF150, CD300LF, NFIA, RAB3IP, HCFC2, RBKS, ABLIM1, CD276, GABRA4, ARHGAP26, MAN1A1, RMP64, PTAR1, GJB2, TMEM138, STOX1, RBMS3, CREB5, COL1A2, RGS17, RXRA, FGD2, DNAJC21, CDCA4, FRA10AC1, KCNAB2, RPRD2, SEMA3C, TCEANC, FAXC, SNX27, STEAP3, NRK, CCDC93, ZFP3, DHRS3, ERBB4, SREK1IP1, COX11, MFN1, XPO1, L3MBTL3, SRGN, SLC36A1, COPS8, COG2, PERP, SLC16A6, TRABD, ZYG11B, ELMOD3, PSMD11, LAMP5, BMP7, SPATA7, BRMS1L, HSDL1, AP5B1, LIG4, PEX12, ABCA5, NAALADL2, HSDL2, CYB5A, TRABD2B, SAP30L, QTMAN, LNPK, NCAM2, YOD1, ZBTB41, RSPH1, EPHA3, AASS, GPR17, LDLRAD4, EDNRB, PDE10A, CTSC, UBXN7, EPHA7, PDK3, KHDRBS2, KDR, ABCA6, PGPEP1, RIMKLA, NXT2, INO80E, WNT5A, DQX1, SYNPO2, GALNT18, ZDHHC21, RRP8, CSPG5, CACNG8, ERCC8, NUFIP2, SLC35B4, ASIC2, RORA, XKR4, BCAS1, TMEM161B, CLP1, GLRX, STXBP6, ANKRD13C, GLIS3, COL11A1, FZD10, FANCB, PCDH9, CCDC127, RAB3B, FRRS1L, LRP2BP, IRF2BP2, SUSD2, ZNF704, PITPNA, AIG1, DGKB, TOMM40, LDLR, PELI2, SUCLG1, FHL5, CLK4, GJC1, ACOT13, GPC4, BCL2, PRKCA, RAB30, GULP1, MTX3, PSMA4, RPS11, COBL, TTLL11, FUT9, ELP4, C1QL1, SLC7A11, TBKBP1, ELP2, WIPF3, DNAL1, SLC30A4, TMEM120B, OPCML, DPY19L4, GPATCH4, SYAP1, DCX, NIBAN2, CBX5, REM2, MYO7A, TMEM231, TULP4, PZP, HAUS1, KIF6, EFHD2, FBXO25, YIPF4, CANT1, VAV3, BTD, FSD1L, OCIAD2, MRPS18C, CA10, CRABP1, MACROD2, RASSF8, ZNF146, RSPO3, INTS6, PPM1L, FLVCR2, HCN1, BNC2, SRFBP1, TMEFF2, PATZ1, SGCE, DGKH, ACYP2, NFIB, NOVA2, RPS6KA3, PRXL2A, ACSL4, ADAM33, GSDME, FCF1, CTSF, SENP8, PPM1A, POU2F2, PLXDC2, PARP3, PRDX4, TRIM67, RAB3C, HMGCLL1, LRCH1, SEC61G, NALF1, HGH1, BST2, CDH10, PDE1C, SCFD1, TMED8, EDIL3, NTN1, MOK, LSAMP, CACNB4, ZNF81, AKAP17A, HYKK, MTUS2, DARS2, SAMHD1, DGKI, AGPAT4, IPMK, CCDC134, CENPT, THSD4, KREMEN1, SLC22A31, RPS3, OPA3, NETO2, LIMS2, LUZP2, GGH, CREBRF, CDK20, CAMK4, TMEM60, HS3ST3B1, MAP3K2, TSR3, NPNT, PXDC1, P2RY1, VWA2, CRB2, ACOT11, GPR18, S1PR1, CEPT1, PAG1, DDX60, POU2F1, SOCS2, VPS26B, DNAJC17, GRIN2B, SNCA, ARMC8, ZNF235, INTU, FIG4, RCSD1, PARVA, SLC18B1, ANKH, RYR3, CNTNAP2, COLEC12, CAPN2, DUSP28, DCUN1D5, RPS5, ANKRD34C, SLC25A30, VPS37B, PPME1, AVEN, SMYD2, TOGARAM2, TIA1, SFXN5, CNOT7, RO60, CDIN1, DRC9, LSM11, SULF1, MACROH2A2, LRATD2, COL6A3, FLCN, SLC35G2, MGAT4A, LUC7L, PPP2R5C, CLSTN2, SLC39A8, ARHGEF3, SCAI, ACER3, KCNJ6, GPR12, CSRNP3, NT5DC1, FAM78A, SGCD, DEGS2, MFSD12, NPAS3, MAGI2, ZNF124, MSI2, PCGF6, KIAA0513, NME9, PHACTR2, PHF13, SERINC1, KIAA1671, FOXP2, GJD2, FHL2, TSNAXIP1, ITIH4, HEMK2, CATSPERG, SEMA3A, ZNF385D, CYP7B1, DCAF10, LMAN1L, DOCK2, MRPS27, NUDT16, RIT2, CTNNA3, SLC2A5, KCNA6, SYT9, UBIAD1, NHERF1, PHYKPL, NIT2, DNAAF1, NSL1, CARMIL1, HNRNPM, TMEM18, ZNF483, PTPRT, ADAT1, IL17RA, CALY, BCAS4, SNTB1, STAT5A, COMT, RABEP2, ZBTB37, HOOK2, TMEM200C, PPARA, FGGY, RNF115, TNFAIP2, TM2D3, EMC1, CXCR4, FOXK1, GTF2F2, MITD1, PRUNE2, E2F5, C1orf216, SLCO2B1, CARD9, SLC5A5, EFNB3, SERPINI1, KCNG1, SYNE3, CAMK1D, HOPX, GUCY1A2, ARL10, NEBL, CNIH3, SPTLC2, RRAS, CADM2, KLF12, PHF2, HS6ST3, NFATC2IP, CDS2, SEMA5A, KCNN3, YTHDF1, DCLK1, MAP2K6, CEP78, THRB, FGF12, EPHA4, LMBRD1, CES2, MAOB, APTX, SF3A2, TENT5C, RSU1, CYP20A1, SPAG7, GABRA2

Column: media-5.xlsx-RLH-HvR_RhesusUP
Genes (89): ACAD11, SDHAF2, LSM12, MTMR10, CHKB, POFUT1, PTP4A1, SOCS7, TBC1D9B, SNED1, FBXO10, OCLN, SLC39A1, LAMA3, MAD1L1, SLC4A5, IGSF10, BSCL2, CCNK, PLK4, PHYHD1, CTNND1, TXNDC5, CD80, CASP6, FAM167A, MTMR3, SLC11A1, TMPRSS6, EPHA8, ZNF385C, HSPA12B, SGSM3, SHROOM2, C16orf46, OGFOD2, FGFR4, PLEK, CCDC73, C7orf25, KIAA0408, CD68, TOP3B, MTIF2, TNRC6A, TNFAIP3, FKBP2, MCTS1, MRPL39, OPRL1, GTF2B, PER1, CCDC92, ZNF23, NCAPG, MAP3K6, GPR87, MYG1, ILK, FAM162A, SYNC, HINT2, THTPA, CLIC3, ARHGAP6, RDH5, TGFB1, EYS, BCAR1, SLC66A3, OTUD7A, SPNS1, MED8, ZFPL1, MRPL38, CCHCR1, PLA2G6, NUP160, COQ6, SLC2A10, HIRA, CFAP119, GAPDHS, CEP295, PSMB10, RANGRF, PRC1, LRRC26, SHMT1

Column: media-5.xlsx-RLH-HvR_HumanUP
Genes (184): PRKCA, CHRM5, NME9, TMEM120B, ECHDC2, POU2F2, PCNX4, LIPA, ZNF704, PPM1A, MTMR1, PTPN14, TMEM132E, PPARA, DUS1L, HEMK2, HHIPL1, ACTR1A, PGPEP1, CYB5R2, SLC26A8, KREMEN1, TEAD3, ZNF483, C9orf85, NEBL, SH3PXD2A, PACS2, NSL1, ZSWIM7, THSD4, GDPD3, ZNF385D, MACROD2, NIT2, CDS2, ZNF71, GCFC2, CCDC57, LSAMP, GLRX, SLC30A10, FRA10AC1, RAB11FIP4, ABLIM1, RPS11, AMH, CTSH, ARPC2, MDM4, LSM11, PLCL1, LHX4, ARHGAP22, FGF2, DCLRE1C, CYP20A1, BDNF, ZNF382, HSD17B11, ZNF793, ZBTB5, MAP2K6, RORA, ZNF34, RBM28, KCNN3, ERO1B, COL8A1, MESD, IZUMO4, CAMK1D, KCNH7, SETD6, ZNF558, IGFBP4, PDK3, DGKI, SRGAP1, TMED8, IL17RD, CREB5, BCAS4, POU2F1, CBFB, SFMBT2, NUDT16, CAMK1, CAMK4, GRAMD1B, SLC22A15, RIOX2, METTL8, MAPK8, PAG1, SHISA6, ANXA11, ZBTB41, PPM1L, MTX3, IRGQ, MRFAP1L2, EFHC1, UNC5A, CNOT7, SEC14L5, NKD1, ZDHHC21, SMAD6, FUT9, RNF169, GK5, CADM2, OTUD3, GABRA2, TMEM18, TMEM138, WIPF3, METTL24, RGS17, SLITRK5, SLC6A7, CENPT, CDYL2, SOX13, DNALI1, AMZ1, CEP78, PDE10A, MGAT4A, MYL9, ILDR2, RAB9B, ZNF283, PKN3, ACER3, FOXK1, RPAIN, WDR55, LDLR, TEX9, ACVR2B, UVSSA, PPP1R12C, NR2C2, MAPKAPK5, EZR, RFX3, PITPNA, STUM, ATP7B, NFIA, KCNA1, VWC2, RNF220, DRC2, ME2, MAP3K2, NTRK3, SHISAL1, TTC7A, COBL, FUNDC1, CNEP1R1, LRP2BP, ATG12, SYNPO2, LITAF, PSD3, ST8SIA3, OPA3, SLC25A39, COL20A1, CHDH, SREK1IP1, MSI2, FANCI, PDZD7, ZBTB37, NFIB, ACOT11, SCAI, PAWR, GPR12

Column: media-5.xlsx-RLH-HvM_MarmUP
Genes (289): TIMELESS, AKAP3, PPIB, COL14A1, SYNC, MAST4, PLBD1, KALRN, PRICKLE2, CORO1A, PLEKHA7, TXNDC5, NCKAP5L, NME7, GPR87, PDE6C, RAB24, COL5A1, NTSR2, SLFN5, SOCS7, MYO10, STX19, MYOF, ANAPC5, C22orf23, NEXN, PRRT4, DISC1, URB2, CEP131, ITGAX, ADAMTS17, CPT1B, LRP11, CACNA1I, ACAD11, HINT2, PRG4, IGFBP2, CHD1L, VXN, CFAP157, PLK4, CCN1, RSKR, TMCO6, ASIC4, APOBR, HIRA, AHRR, FSD2, RANGRF, BSCL2, ARSA, TAPBPL, LPCAT1, KCNT2, ILK, LRRC26, IGSF1, CCDC167, MAN2B2, SNAI2, EP400, OPRL1, GATAD2B, TUBB4A, MRPL38, ABCG5, AFF1, LTBP4, GRID2IP, SLIT2, MICALL1, LOXHD1, GLB1, ZNF410, NUP160, FCSK, C16orf46, CASP6, CHST9, PKDREJ, BCAR1, CTDP1, NAGLU, RB1, CYB5D1, DOC2A, TJP3, KCNH3, PLK2, NPPC, MKX, SLC5A2, HTR2A, PCSK1, CTNND1, AKNA, CCDC73, TMPRSS6, APBA2, GMIP, MAMDC2, CDC6, GABARAP, ZNHIT2, FAM167A, ITPKA, FBXO10, CHKB, SDK2, CAMKV, HSPA5, ZACN, CYP1B1, TFIP11, CA14, LRRC9, ATG4D, IMPA2, ZFPL1, GCLC, KCNQ1, DHDH, TOP3B, ECE1, ADCY5, NTNG2, AK1, LRRK1, ASAP2, DDX47, PHOSPHO1, HSD3B7, HYDIN, GAPDHS, ABCC3, AVPR2, PCDH8, ZNF214, MBD6, IGFBP6, GALNT6, RTN4IP1, NHSL3, SPNS1, GREB1L, TOX3, ALPL, ASH2L, PCDH7, SYN1, CD80, IRF3, UTP4, DNAI1, SEC16A, PLCD4, SHROOM2, NLRP3, CD68, MET, RAD54B, FMN1, SGSM3, IGDCC4, ANAPC2, PER2, CCDC92, NOB1, RERG, PDGFRL, ZNF516, DZANK1, SLC39A1, LCP2, SLC43A2, LSM12, ADARB1, MCTS1, LIN37, TBL1X, HK2, PLA2G4A, EMC6, ANKRD11, FBRSL1, PRMT2IP, LINGO1, NTMT1, GLS2, PHLDB3, CSF2RB, FAM161A, THTPA, PTP4A1, TMIGD3, KANK3, MERTK, CHPF, DENND1C, CNTN5, STIL, TNRC6A, FAM78B, KCNIP1, TAF1A, METTL6, MAST3, WNK2, DLC1, PSMB10, ZC3H3, ENOX1, RDH12, PTCHD4, ZNFX1, HEATR5A, SIMC1, C7orf25, TENM3, OGFOD2, RDH5, CEP20, RBFOX2, PIK3R5, MCUB, ZNF77, PTGS1, TTC4, MTMR3, SLC4A5, DGAT2, ABCC9, DGKZ, CNNM1, HELB, MVP, CACNG3, CHRNG, PTPRO, ENOX2, SPEN, MICAL1, LMO7, MAD1L1, PRC1, ZNF385A, LRRC45, ASXL3, PDIA6, LRIG1, SLC45A3, ITGB7, NCAPG, CNKSR3, CDH4, ATP1A1, EYS, BSN, KIAA0408, ATP11A, PLCE1, ZFHX3, CCDC125, IL10RA, SIX5, NEIL2, ADGRL2, OCLN, PIR, ZNF23, TREM2, SLCO4A1, INF2, PHC1, B2M, CTSB, ESAM, LDHD, KDM6B, COCH, FES, ZFHX4, LAPTM5, LAMB3, CFAP119

Column: media-5.xlsx-RLH-HvM_HumanUP
Genes (643): CYP2R1, CCDC81, HNMT, SGCE, ATF3, SCRN1, LMO3, GPATCH2L, RNF170, PLA2R1, ZNF248, TMX3, UNC50, TGFBR1, SLC7A11, SAR1B, UHMK1, RASGRP2, COBL, NFIA, GSTZ1, ZBTB8A, OGFRL1, EPHA7, PYGO1, GABRA2, MAPK14, SH3PXD2A, F13A1, KY, CADM2, OGN, PDE6D, NEBL, SKAP2, ACER3, AP4S1, TMEM165, RIMS4, CLNS1A, VSTM2B, RHBDL2, CLSTN2, NME6, CDS2, SLC35G1, ERGIC1, IL34, GPX7, NUDT16, SIAH3, CLVS2, STS, PTBP3, SRSF4, GOLT1B, FAM107B, SEC22C, SELENOM, CDC42, CCDC159, ODR4, GPX4, TRIM9, SLC49A3, CPAP, FER, ATF2, GJC1, FGF2, RCAN3, EDN3, PSMD14, SUPT3H, TCF7, POU2F1, UNC13A, LYSMD3, NTRK3, MVD, LIN52, SLC35F5, PDZD4, ELOVL7, RNF114, TUBB6, TRDMT1, TBX18, TUBGCP2, UBL3, COTL1, SREK1IP1, MAP3K20, DTWD2, EIF2A, NEK7, LAMTOR3, UBXN7, PELI2, THAP6, TMEM232, CLDND1, FAM3A, SLCO1A2, NDUFAF6, CDC42SE1, LDAF1, SEMA3C, CEP15, KIAA1755, SUSD5, DAZAP2, CBX5, NKD1, SMAD4, CHST7, OPA3, CMBL, ELP6, PCMT1, TTC32, BMPER, FHIP1A, EWSR1, GLT8D1, RPS6KA5, SPATA6L, IFT20, GNL3, ZBTB37, SLC39A9, AKR1A1, WNT2B, SYT1, SGCD, LYRM1, TRAF1, HPS1, ZC3H12A, PPM1L, CELF1, SGCZ, CD274, TAF11, EIF3F, PIGL, MAP3K2, GPR12, KRR1, PRKAA2, MAGIX, ARRDC2, C1QB, RORA, ACVR2B, ALS2CL, ALDH1A1, PPP1R3G, AMER2, PDE8A, GVQW3, DHRS7, FBXL4, TMEM106B, DDR2, ATG12, POLR2E, RAD52, LRRC46, HSD17B11, CRB1, CD47, ARHGAP22, CENPP, TSPAN9, MRPL46, RACK1, SAMD12, DGKH, GK5, SYNE2, RFX3, ENDOD1, EPDR1, C1orf56, CEP57, GFPT2, C1S, HEBP2, DCUN1D5, C16orf89, CEP78, NONO, ZNF711, RBX1, ZNF394, BEGAIN, TAF9B, TMEM33, GPALPP1, CMSS1, PGPEP1, FKBP7, FUT9, MOB3B, HEMK2, CD44, GRB10, ECHDC2, STOX1, SAP30L, MAPK13, N4BP2L2, UBXN2A, GABPB2, SHOC1, BASP1, ARHGEF28, ZFAND4, HDGF, TMEM138, LPP, MCM4, GLIPR2, REEP5, CFAP221, OGFOD3, VGLL4, RAB2B, RIMS3, ZNF483, GFOD1, GMNN, PLPP5, ST8SIA3, PLXDC2, FBXO7, KCNN3, UNC119B, PSMG4, CENPT, S100PBP, EIF2S1, MICALL2, FOXK1, ACVR1C, SLC26A3, LETMD1, CCDC134, IFNLR1, PLEKHA3, SOX4, PAG1, LSAMP, FAM131A, ELMOD2, DNAL1, CYP17A1, CRACR2B, TMEM65, ADCYAP1, CNN3, GNAS, GEMIN6, SRPX, DTWD1, RASSF3, CDYL, PLAG1, BID, SLC35B4, RAB15, TMEM163, AKAP7, CDH10, UCK2, HPS4, GFAP, COA1, MORN4, IRAG1, CNOT2, NDUFB10, DSN1, MTERF2, IMMP2L, GGT5, USP44, FEN1, CFAP263, BBOX1, CNOT7, TMEM120B, DCUN1D1, XKR8, JAZF1, AK9, SLC35F1, LRP2BP, FBXL12, CREB5, TXNDC17, MAPK1, NGFR, ZNF708, RHBDD1, CNIH4, GPRIN3, TBCK, HMGCLL1, TCEANC, LMOD1, TTC12, POLR2H, ZDHHC21, SLC9B2, TP53INP2, FAM53B, TPMT, TENT5A, PAIP2, ING1, ITGB3BP, LONRF2, PTPN18, SFR1, CD164, NIPSNAP3B, MOK, PELI1, TBC1D16, BNIPL, PLXNC1, RIMKLA, ZNF397, SLC6A7, PRKCA, RAB3C, MR1, SYNPO2, TMEM229B, SHISAL1, C1QBP, NLRC3, GAS7, GNG4, TMEM18, ACBD6, KATNAL2, GRB2, HHIPL1, MORN1, TAGLN, MSI2, PLA2G15, NME5, CHDH, EFHC1, MGMT, ENTPD7, RGCC, RNF24, DNAJC12, CREBL2, MTHFD2L, TATDN3, THPO, EIF3H, TLE2, CCDC82, PSRC1, NR2C2, YWHAB, VWC2, HSBP1, LIN7A, SH3BGRL2, SCRG1, TRIM44, RASSF4, SHISA6, TMEM200C, RNF115, IGFBPL1, UPF3A, CLEC3B, LAMB1, MNMIP1, MTMR11, ITGA10, GLCE, PRRX1, PANK3, PTAR1, ENKUR, ANGPTL2, HDGFL3, TMEM41B, CHRD, NMT2, KCMF1, UBE2A, MTX3, CHTF18, VIPR1, RAB3IP, DCBLD2, MTHFR, NUDT21, SLC30A7, PHF7, SMARCD2, LDLRAD4, DNAL4, TCAIM, GATM, SLC25A36, WIPF3, RAB3B, CRELD2, SLC44A3, MEGF8, ABLIM1, RPAIN, CRIPT, BCAS4, CLK4, ELK3, UBASH3B, RLIG1, STAU2, ACOT8, SPG7, PSD3, PCBD1, ESR2, MANBA, OMD, SNX6, DAO, TMED5, SLC41A3, PFKL, DDAH1, CLDN20, ITGAV, STUM, MALT1, OTULIN, RILPL2, CLOCK, C9orf72, WNT5A, CBX1, MCFD2, CDC42SE2, NUP43, SMAD2, FAXC, SYN3, DBT, SLC39A14, P2RX4, MGAT4A, C11orf96, TUBE1, CALM1, BTD, METTL8, SLC5A5, ZNF839, F5, EPM2A, CIMAP1B, MAX, VSTM4, DNMT3B, NHSL2, CIITA, ANKDD1A, ICA1L, C2orf68, SLC30A4, METTL14, CAMK1D, DAPK2, PLEKHB2, RAB31, KCTD14, YIPF4, ADAM33, SLC35E3, NSL1, POU2F2, MBOAT2, GALNT16, CDC42BPG, CDYL2, AGT, ALDH1A3, SOCS6, COPS7B, CD34, MAP2K6, HS6ST3, LSM6, LARP6, ZCCHC24, SLC26A8, NDUFA10, ME2, AQP4, ZNF559, BPNT2, GLRX, CCDC30, MSANTD1, MED29, PRR5, ESR1, MMGT1, RIT2, TLK2, LIN7C, ILDR2, HPSE, ZFAND1, RCHY1, CMTM3, TMED8, GDAP1, PROCA1, RAB30, PCGF5, AZIN2, FANCE, ROBO1, BTG2, FAM204A, IMMT, RGS17, PSMG3, NME9, CAND2, RGS11, KCTD18, ANXA11, ZBTB41, KNSTRN, LDLRAD3, VSNL1, FGFRL1, TBL1XR1, ZNF385D, WDR27, CATSPERG, SYNPR, VAMP7, TRIM13, INTS6L, PPM1K, ASAH1, EIF2B1, VAMP3, STK10, LRRC75A, GARIN5A, RAD1, SNTB1, PLEKHB1, RSU1, JAM2, VIT, MRPS30, CTSH, FH, RNF150, POLI, ITGA2, EIF3L, ZNF740, TEK, PACRGL, SLC4A9, CYBB, GAN, RBM22, SEMA4C, B4GALT5, GHRL, RALYL, MYO15A, CD4, RPA2, SLA2, ZFAND5, UBTD2, TMEM144, FAM227B, KCND3, CARD19, KRABD2, MXD1, HNRNPA2B1, EIF4A2, RPS11, RRP15, EPB41L5, CDK6, TMEM127, COX11, RNF144A, CRTAP, PDE10A, LRRFIP2, FGF14, CD83, MRPS25, ZNF573, UQCC2, LRATD2, ITGA2B, PAWR, GDPD5, CEP57L1, DCP2, NTPCR, ARL15, DUSP22, DPH6, MGST2, DIRAS2, C1orf21, ANKS3, ZNF124, RBBP9, CA12, GAK, UQCC1, RAB33B, DEGS2, PFDN4, AP5M1

Column: media-5.xlsx-RLH-CvS_SiamangUP
Genes (66): ANO7, PHF20, ZNF541, LRRC8C, RTN3, OAS2, SMG1, EXOC3L1, NMNAT2, DNAAF8, MROH1, ADAMTSL4, HNRNPK, RBM38, ELL3, PJVK, MECP2, NECAB1, TRAF5, PMPCA, DENND10, EFEMP1, BECN1, EPHA10, HERC6, NXN, HCN2, ARHGEF15, CYP2J2, DPP4, ACBD4, GLI1, ACACB, USP8, BCAP31, KCTD10, SLC26A6, CBARP, FUBP3, DNAH10, RRH, HECW1, HEMK1, DALRD3, CASP9, CDK14, ANP32E, LSM10, TMEM44, RGR, SNRPD1, UAP1L1, NEURL1, IL1RAPL1, BCAT1, FBXL13, ULK4, TSPAN12, EMID1, DACT3, MYBPC1, NFATC1, ARRB1, GLI2, GALNT12, SHKBP1

Column: media-5.xlsx-RLH-CvS_ChimpUP
Genes (105): BST2, KLF10, CRISPLD2, RRAS, PRKAR2B, VAV3, FOS, RPGRIP1L, CHST6, DNAAF10, GPC4, RPS3, LNX2, PRDX4, RSPO3, TRIM22, MCF2, WDR4, METAP1D, RPS5, NWD2, SUSD2, PGCKA1, MTUS2, NALF1, ZNF165, PRLR, NUMA1, PXDC1, TNFRSF11A, SULF1, ZNF892, SPP1, ABTB3, ABHD17C, BIN2, BMP6, C7, ZSCAN31, KLHL26, WFIKKN2, BCL2L11, MYCN, SPAG7, SF3A2, SLC38A5, IQSEC3, MTMR12, PLAGL1, ASIC2, RASIP1, NETO1, HNRNPM, KHDRBS2, FAM78A, TMEM39B, HCFC2, EEIG1, SOCS2, TGDS, FBLN2, MRPS27, BRMS1L, VPS37B, AFAP1, RPRD2, WNT7A, CCM2L, CLP1, L3MBTL3, RCSD1, KCNAB2, OCIAD2, PLAT, KIAA0930, TOMM34, NUTM1, DNAJC17, NUP210L, ZNF235, DNAAF1, BLM, SERPINI1, TTLL11, FHL2, CTSC, CCDC110, NDST3, CNTNAP2, ST14, TRIM21, EMC1, NDUFB9, YTHDF1, IRF2BP2, KCNK2, MDH1B, GSG1L, PDRG1, TMEM231, KCNJ14, TPK1, SLC25A30, NPNT, ETFBKMT

Column: media-5.xlsx-RLH-CvR_RhesusUP
Genes (16): SLC11A1, DENND10, RRH, MED16, SLC47A1, RTN3, LNX1, PDE4A, TUBGCP4, TMEM186, NECAB1, JAG2, DYNLRB2, BCAP31, DRC1, FANCM

Column: media-5.xlsx-RLH-CvR_ChimpUP
Genes (11): NFKB2, SLIT1, ZNF365, CCBE1, ZNF165, CLEC2L, PPP1R12C, GLDC, SSC5D, NT5C, DNAAF10

Column: media-5.xlsx-RLH-CvM_MarmUP
Genes (126): PCDH8, FCSK, GRID2IP, CDK6, FUBP3, CDC6, MAST3, SDK2, NECAB1, EXD3, HCN2, SH3RF3, ZNF664, FAM151B, SERPING1, BUD13, GLI2, ACBD4, SMG1, IMPA2, PIR, WNK2, CNKSR3, BLOC1S6, AVPR2, TMEM44, ACACB, PYGM, ULK4, MEF2C, CASKIN1, SLC7A6OS, SLC45A3, HERC6, HNRNPK, ADAMTSL3, ZNF385A, ACADS, BARHL1, PAQR6, POLE4, ACSM5, NFATC1, SLC37A2, FLRT1, LSM10, PCSK1, DENND10, RGR, IL1RAPL1, ANP32E, GLI1, EFEMP1, SLC26A6, CACNA1I, NOXA1, NT5DC2, JAG2, RRH, RBM38, PCSK6, ARL3, MYBPC1, BCAP31, CFAP92, TFIP11, ISOC1, CFAP157, PCDH7, PTGS1, FAM234A, GREB1, CLN6, MCF2L, DCP2, LINGO1, MTHFSD, TCTN1, RBM15B, PHF20, ANO7, CCN1, TBC1D2, USP8, DBP, NCOR2, KCTD10, FBXL13, KALRN, MYBPC3, RTN3, SHKBP1, SLC35D4, ITGAX, GLB1L, ARSA, ANAPC2, NMNAT2, SLC47A1, NHSL3, NAPSA, IGFBP2, PRMT2IP, DNAAF8, OAS2, COL17A1, FAM161A, FBRSL1, ARRB1, RRP7A, IL10RA, CASC3, MED16, ASXL3, MX2, CTBS, FOLH1, NEURL1, LRRC8C, SLC39A12, SLC25A20, LAMB3, SYTL1, STIL, CHPF, RENBP

Column: media-5.xlsx-RLH-CvM_ChimpUP
Genes (97): COPS7B, PIGK, ZNF839, INCA1, CD83, HMBOX1, RNF144B, CD160, SH3BGRL2, ZNF573, GEMIN8, HEYL, MCMDC2, F2, CCDC159, RNF144A, TUBGCP2, SYNE2, ZBTB8A, TTC36, EPHB6, YWHAB, RAB23, TAF11, NOD1, CDC42BPG, TTC12, ANKDD1A, CDK19, GFER, CCDC38, CIITA, OXSM, SMARCD2, LNP1, CYB5D1, PTPN3, IP6K3, CRIP2, SLC9A8, A1BG, GRB2, FAM219B, ROGDI, CMTM1, RER1, SRPK3, GNPNAT1, KCNE4, WDR82, SSPN, GID8, EAF1, SFR1, KCTD14, TP53INP2, IL34, HEBP1, CCDC89, NAALADL1, MRPL46, PXDNL, ITGA2B, TAGLN, SLA2, TUBB6, PODXL, PPP1R3G, CFAP221, ALS2CL, RNF122, TRAPPC6B, CLEC3B, ZNF165, FBLN2, CCDC81, ZNF337, SLC26A3, LOXL4, FAM194C, SYTL3, VAMP3, MED29, FAM53B, SRP9, MCM4, TMEM45B, ITGA10, MGST2, MAX, TMEM232, PHF7, EXOG, CFAP43, STPG4, USP43, DNAAF10

Column: media-5.xlsx-RLH-HomininivSia_HomininiUP
Genes (453): TP53I11, AIRIM, COPS8, ATP10B, PUS7L, GTF2F2, SEMA3A, DSG2, DENND2D, CANT1, EMC1, CNTN1, TRPV1, CCN3, MAMSTR, NPNT, NABP2, METTL5, SLC26A2, AUNIP, NUP210L, NINL, SLC38A9, LAGE3, MMACHC, P4HA1, DNPH1, TNFAIP2, WNT5A, ARHGEF3, NDUFB9, HOPX, DNAJC21, NUMA1, OCIAD2, MAN1A2, PRCP, ASB16, THRA, WNT7A, CXCR4, AP5B1, RASIP1, UNC13C, MKRN2OS, LAMC2, SCN3A, CLP1, DNASE1, AKAP17A, ZNF326, RPS3, EPHA4, ALPK1, SLC16A6, AJAP1, CIAO1, ESYT3, IFFO2, NCAM2, CYTH1, CARS1, TRMT61A, SCAMP5, CREBRF, MAGT1, DNAAF1, EEIG1, STARD4, EDIL3, DCAF10, GGH, FZD10, FAM216A, RPRD2, PLAT, KLHL26, PRUNE2, SLC6A20, FRAS1, APTX, POLR2C, PIK3R1, SYT16, PLEKHG1, SLCO2B1, ATF7IP2, BCHE, SYK, MAOB, CTDSPL, LYRM7, ADRA2C, TSR3, ADGRF4, MCF2, HCFC2, SLIRP, FANCB, DLL4, C1orf216, SHC4, NXT2, LMCD1, RCOR2, CD300LF, RYR3, GDNF, TESC, WFIKKN2, TFAM, RNF125, DDX60, RGS8, PANX1, AURKAIP1, EFNB3, KCNJ9, ALDH1A1, TBKBP1, TMEM231, ZNF235, KCNJ16, CDIN1, PHF13, CA10, C8orf34, DNAJB4, GABRB2, ZNF784, PPME1, FMNL2, GPC4, PCGF6, L3MBTL3, PRCD, RARRES1, POLB, ZSCAN31, PERP, COMT, CD276, ST14, TMEM123, FLCN, NHERF1, SFRP2, CBX8, NDUFAF5, LDAF1, SLC18B1, STXBP4, MRPS27, FLVCR2, GNB5, WDR93, INTS6, CBLL1, DCX, TXNDC16, NETO2, NPAS3, GULP1, KIAA0930, FAM117B, GLIS3, SULF1, FBXO32, COL9A2, SRRM3, AFAP1, COG2, NFATC2IP, PGCKA1, GABRA4, ANKRD13C, ARF5, TYRO3, SLC41A2, DCUN1D4, SUCLG1, NAPB, COL13A1, AHCY, SOCS2, AXIN2, CCNQ, ASIC2, RASSF4, PHF24, SETD9, PCSK9, GDF11, XPO1, TMEM61, RMP64, TRIM22, CXCL12, PBX1, ATP10D, CDKL2, LPGAT1, ITGA8, CHST6, BST2, LNX2, CDH11, REPS2, FHL2, SPRY4, ERCC8, TPK1, FAM78A, ZIC3, HAUS7, PATZ1, XAF1, RSPO3, PARP3, SF3A2, HS3ST3B1, MFSD2B, PRDX4, HMOX1, RIN1, NAALADL2, MPP7, HGH1, RCSD1, PLAGL1, ERCC1, ADAM28, ERC2, ZNF529, ANKRD53, NEDD9, THRB, ZNF875, IL6R, KCNMB1, CSRNP3, PRLR, PYGL, PPP1R12B, PXDC1, RBPJ, SLC25A30, NDST3, CRB2, HNRNPM, SNX22, KCNK2, TM4SF18, VMO1, VAV3, ELMOD3, REM2, DARS2, ADAMTSL1, NDFIP2, HDDC2, VSIG10L2, XKR4, SH3YL1, DQX1, GRB7, PRKAR2B, PTPRT, ETFBKMT, GIN1, FOS, S100A6, IDI1, SFRP1, PDGFB, VPS37B, YEATS4, TMEM161B, TLL2, TMEM9B, IRF2BP2, PRXL2A, SUSD2, KHDRBS2, SLA, LEMD2, LDB2, IRAK1BP1, NAA60, OIT3, P2RY13, ABCA6, MTMR12, BMP6, CAVIN1, MVB12B, TFAP2E, RTN4, DUSP19, GIPC1, HAGH, TNFRSF11A, USH2A, NDNF, CLK4, PPP1R16B, PGM3, HCN1, SUOX, SPAG7, KIF6, CD109, LPL, AP1AR, BRWD3, GPAT4, C7, SLC38A5, MCUR1, CNTNAP2, SAMSN1, MTBP, DNAJC5, IPMK, RETREG1, HSDL2, LUC7L, STAT5A, PDE7B, KIAA1671, WSCD2, SLC2A5, CES2, CYP39A1, TRIM67, DRC3, GPR17, TRIM21, CTSC, MAN1A1, RPS5, NALF1, RUNX2, RYK, TNFRSF10B, FBXO5, MEX3A, SPATA7, PHYKPL, EPS8L2, ZNF254, CNIH3, GJD2, PZP, ARHGAP29, PPIF, RFWD3, TIA1, TGDS, AASS, MEIS3, TXNDC9, TTC5, CD99L2, NWD2, CDK20, SEPTIN7, DHDDS, TOMM34, MEIS2, RCOR1, LAMB1, ULK3, RSPH1, MFN1, WNT4, TRABD, SFXN5, RHOJ, CAPZA2, MTUS2, MDH1B, NT5C3A, GAS2L3, AIG1, DYM, YTHDF1, RPGRIP1L, TNS3, FAHD1, GSTO2, RRP8, ANKS1B, SLC8B1, CDC34, GSG1L, TGFA, USP22, CASQ2, CCN2, KCNAB2, CA5B, PSMA4, HERC5, TTLL11, KCTD2, TOMM40, KLHL28, CYP7B1, TMEM60, PEX12, LIG4, MYO15A, USP45, LBX1, PHYHIP, SNRNP48, CENPM, MRO, BRMS1L, MEF2D, DNAJC17, CBLB, SERPINI1, NES, BCO2, ZNRF1, CAPN3, SLC23A2, BMP7, ABCA5, LGALSL, ABTB3, RNF130, ABHD17C, HSDL1, METTL15, ADA2, KCNA6, EDNRB, RPS28, PHB2, STAR, NEMP2, STK17B, BLM, RRAS, MXD4, SCN1B, HPCAL4, EPHA7, CDCA4, PKNOX1

Column: media-5.xlsx-RLH-HomininivSia_SiaUP
Genes (65): TTC39A, ZNF703, ZNF550, ERICH2, PENK, TRANK1, CASP8, DPP4, MAPKAPK2, FXYD6, CDC25A, FLACC1, RNASEH2A, EFCAB6, NTN4, CHST10, FZD5, NEK10, SLCO2A1, HAS3, NOS3, ARHGEF39, KIF7, DALRD3, TYMS, NEURL2, RPIA, RNF128, ELAC1, ARHGEF19, RNF123, GGACT, CARMIL2, ZDHHC1, ANKRD31, BMF, CYBA, KLKB1, SUGCT, RAPH1, SHANK3, SORCS1, TJP3, KLHL33, DNAI7, ADAMTSL4, EXOC3L1, PGBDF, WEE1, CIART, HAVCR2, HDAC10, RHBDL3, IKBKE, CATSPERT, ANAPC1, ARHGEF15, ZNF598, DNAH9, KIF26B, PRUNE1, ACTA2, SLC13A5, TICRR, CACNG3
